Paper: PMC12321571
Gene lists read by software from the paper's tables and supplementary files (Rummagene). Names were converted to human gene symbols, whatever the organism studied; row order is not kept.

Column: 41593_2025_1987_MOESM21_ESM.xlsx-Fig2ab-CGE_Subpallial_gene
Genes (95): AP1S2 APOL4 ARMH4 BTF3 BTG1 BTG2 CALB2 CCNI CITED2 COA8 COMMD6 CRIP2 CXCR4 DDAH2 DLX2 DLX5 DUSP1 EIF1 EIF4A2 FTL FXYD6 GADD45G H3-3B HCFC1R1 ID2 IER2 IFI27L2 JUN KLF6 KLHL35 MAGED2 MCUB MLLT11 NR2F1 NR2F2 OAZ2 OGA PAK5 PAX6 PFDN4 PFN2 PLK2 PLP1 PNRC1 PPP1R15A RACK1 RHOB RIPOR2 RND3 RPL10 RPL11 RPL18A RPL21 RPL22 RPL24 RPL26 RPL27A RPL30 RPL31 RPL32 RPL34 RPL35A RPL36 RPL37A RPL38 RPL39 RPL4 RPL7 RPL9 RPS11 RPS13 RPS15A RPS18 RPS23 RPS24 RPS26 RPS27 RPS28 RPS29 RPS4X RTN1 SCGN SH3BGRL3 SHTN1 SMDT1 SMIM20 STMN2 TBCC TSPO TUBA1A TUBB2A TUBB2B TXN UBC UCHL1

Column: 41593_2025_1987_MOESM21_ESM.xlsx-Fig2ab-Inh_IPC_gene
Genes (87): ADAMTS6 ADGRV1 ANLN APOE APOLD1 AQP4 ARAP2 ATAD2 ATP1A2 B3GLCT BCAN BMPR1B BOC BRCA1 BRIP1 BUB1B C21orf58 CD44 CDC25C CDK6 CENPK CENPP CEP152 COL1A2 COL4A5 DAAM2 DACH1 DIAPH3 DOCK1 DTL E2F3 E2F7 ECT2 EEPD1 EGFR ENTREP1 FANCA FANCI GFAP GLCCI1 GLI2 GLI3 GLIS3 GRAMD2B IQGAP2 ITPKB KIF11 KIF15 KIF18B KNL1 KNTC1 LAMA1 LRIG1 LTBP1 MELK MLC1 MMD2 MMS22L MOXD1 MYO1E MYO3A PLCE1 PLCG2 PLEKHA7 PLPP3 POLQ PRDM16 PTPRZ1 RAD51B RFX4 SALL3 SGO2 SHROOM3 SLC1A3 SLC7A11 SMOC1 SPATA6 STK3 STK33 STON2 TANC1 TNC UHRF1 UST WWTR1 YAP1 ZGRF1

Column: 41593_2025_1987_MOESM21_ESM.xlsx-Fig2ab-MGE_Subpallial_Cholinergic_gene
Genes (93): AASDHPPT ABHD14A APLP1 ARL6IP5 ATP1A3 ATP5IF1 ATP6V0B ATP6V1G2 ATXN7L3B BEX1 BEX2 BEX5 BLCAP BTBD8 CALM2 CCDC184 CFAP97 CHN2 CLTB COL9A2 COTL1 CPE CXADR ECEL1 EEF1A2 ENC1 ENO2 FAM241B GAP43 GNG3 GPR85 HACD3 HDGFL3 INA ISL1 LHX1 LHX5 LHX8 LY6H MAB21L1 MAP1LC3A MAP6 MATR3 MEST NAP1L3 NAP1L5 NDN NEFM NHLH2 NICOL1 NKX2-1 NLRP1 NNAT NOVA1 NRN1 NRP2 NSG1 NTRK1 OCIAD2 PAK5 PCP4 PCSK1N PEG10 PEG3 PLPPR1 PLPPR3 PPP1R1A RAB3A RFK RPS4Y1 RSPO3 SARAF SCG2 SCG5 SCOC SLC17A6 SPINT2 STMN4 SYT5 TBR1 TCEAL5 TLCD3B TMEM35A TRH TRIB2 TSPAN13 TUT4 UCHL1 YWHAH ZIC1 ZIC2 ZIC3 ZIC4

Column: 41593_2025_1987_MOESM21_ESM.xlsx-Fig2ab-Progenitor_gene
Genes (99): ANP32E ANXA5 ASCL1 ASPM AURKB BIRC5 CCN1 CCNA2 CCNB1 CCNB2 CD99 CDC20 CDCA3 CDK1 CDKN2C CDKN3 CDT1 CENPE CENPF CENPM CENPN CENPU CKAP2 CKAP2L CKS1B CKS2 CLIC1 CLSPN CLU COL1A2 DCXR DLGAP5 DUT FABP7 FBXO5 GINS2 GMNN GNG5 GTSE1 H2AC14 H2AX H2AZ1 H4C3 HES1 HES5 HES6 HMGB1 HMGB2 HMGN2 HSPB1 KIF22 KIFC1 KPNA2 LDHA LGALS1 MAD2L1 MCM3 MCM7 MDK MKI67 NDC80 NUF2 NUSAP1 OLIG2 ORC6 PBK PCLAF PCNA PHGDH PIMREG PLK1 PRC1 PTN PTTG1 RAD51AP1 RNASEH2A RRM2 SFRP2 SGO1 SGO2 SMC2 SMC4 SNRPB SPARC SPC25 TACC3 TOP2A TPI1 TPX2 TTYH1 TUBA1B TUBB4B TYMS UBE2C UBE2T VIM ZFP36L1 ZFP36L2 ZWINT

Column: 41593_2025_1987_MOESM21_ESM.xlsx-Fig2ab-MGE_Pallial_gene
Genes (91): ABTB2 AFF2 ARID5B ASTN1 ATRNL1 BRINP2 CBFA2T3 CDC14B CDK14 CEMIP2 CHST9 CNTNAP2 CNTNAP4 COL11A1 CORO2B CTTNBP2 CUX1 CUX2 DACH2 DIAPH2 DSCAML1 ELFN1 EPHA3 EPHA6 EXT1 FAM135B FNBP1 FRMD5 GRIA4 GRIP1 HCN1 JAZF1 KIZ LDLRAD4 LHFPL3 LHX6 LRFN5 LSAMP MAF MAGI2 MAML2 MBP MOB3B MPPED1 MSRA NCAM2 NCOA2 NKAIN3 NRCAM NRG1 NXPH1 NXPH2 OBSCN PAM PARP8 PCDH11X PCDH11Y PDE1A PDE4D PDE4DIP PDGFC PDGFD PDZRN4 PLCL1 PLXNA4 PRKD1 PTPRT RBFOX1 RBMS3 RORA SATB2 SEMA6A SETBP1 SIAH3 SLC4A4 SOX6 SPSB4 SYNDIG1 TAFA5 TENM1 TENM2 TENM3 TMEM108 TMEM131L TOX TOX2 TRERF1 UNC5D XYLT1 ZNF536 ZSWIM5

Column: 41593_2025_1987_MOESM21_ESM.xlsx-Fig2ab-LGE_OB_gene
Genes (68): ADAMTS17 ADCY2 ADRA1A ANKFN1 ARPP21 B3GALT5 CACNA1C CACNA2D1 CCDC144A CDH22 CDHR3 CDIN1 CEP83 CPNE4 DNAH2 DPYD DSCAM EPB41L3 EPHA6 EYA2 FGFR2 FHIP1A FOXP2 GDA HS6ST2 IL1RAPL1 IL1RAPL2 ITGA9 KCNH5 KCNK13 KCNMB2 KCNN2 LHFPL6 MACROD2 MAML3 MEIS2 MRTFB NEGR1 NHSL2 NMBR NTM PBX3 PCBP3 PCED1B PLPPR4 PLXNC1 PRKG1 RAPGEF6 RGS6 RHOQ SGCD SH3D19 SLC35F4 SMOC2 SPATA13 SPON1 SUSD4 SYT10 TAFA2 TAFA5 TEX15 TMEM196 TMTC2 TSHZ1 TSHZ2 TUBB3 UNC5C ZDHHC14

Column: 41593_2025_1987_MOESM21_ESM.xlsx-Fig2ab-LGE_D1_MSN_PDYN_gene
Genes (93): ADRA2A AK1 APLP1 ARL6IP5 ASNS ATP5IF1 ATP5MC1 ATP6V0B BASP1 CCDC184 CCDC28B CETN2 CHN2 COMTD1 COX7A2 EBF1 EIF4A1 ELOC ENO2 ETFB FAM241B FDFT1 FOXP1 FOXP4 GAP43 GNG3 GPC2 GTF2H5 ID4 IGFBP2 IGFBP5 IGSF10 ISL1 ISLR2 JPT1 LMO4 LY6H MDFI NDN NDP NICOL1 NLRP1 NNAT NPY1R NSG1 NSG2 OCIAD2 PALMD PCSK1N PDYN PEG10 PLK2 PLPPR1 PLPPR3 POU3F1 PRDX5 PRR7 PRRT2 QPCT RAB3A RAMP1 RARB RGS2 ROGDI RPS4Y1 RTL8A RXRG SARAF SERTAD4 SLITRK6 SPINT2 SRP14 STMN1 STMN4 SVBP SYT5 TAC1 TCAF1 TCEAL2 TKT TLCD3B TMEM35A TMEM70 TMSB10 TSPAN13 TUBA1A TUBB2A TUBB2B VAMP2 VCAN VIM ZNF503 ZNF521

Column: 41593_2025_1987_MOESM21_ESM.xlsx-Fig2ab-MGE_Subpallial_gene
Genes (93): ACTB ACTG1 AKR1C1 ALKBH7 ARL4D ATP5F1E ATP5MC2 ATP5PO BRK1 BTG2 C11orf96 CCNI CEMIP2 CITED2 COMMD6 COX7C CXCR4 DLX2 DLX5 DUSP1 EGR1 EIF1 ERO1B ERV3-1 FOS FSCN1 FTH1 FTL GLUL H2AC18 H2BC12 H2BC21 H3-3B HERPUD1 HOMER3 ID2 IER2 JPT1 JUN KLF6 MAFB MAP3K20 MARCKSL1 MLLT11 MYADM NDUFA8 OGA PFN2 PLPP5 PLS3 PPP1R15A RBP1 RHOB RIPOR2 RPL10 RPL11 RPL18A RPL21 RPL22 RPL24 RPL30 RPL32 RPL34 RPL35A RPL38 RPL39 RPL6 RPL7 RPL9 RPS13 RPS23 RPS26 RPS27 RPS28 RPS29 RPS3A SH3BGRL3 SLC25A6 SLC32A1 SMDT1 SSR2 SST STMN2 SVBP TAGLN3 TBCC TMSB10 TMSB4X TOMM7 TUBA1A TUBB2B TXN UQCRB

Column: 41593_2025_1987_MOESM21_ESM.xlsx-Fig2ab-MGE_Striatal_gene
Genes (90): ADAMTS6 ADRA1B AJAP1 ANGPT2 ANTXR2 ARFGEF3 ARHGAP26 ARL4D ASTN2 BCAN BCHE BEST3 BEX2 CACNA2D2 CALB2 CALM1 CAMK2N1 CDH4 CDKN1C CHRNA3 CLSTN2 CRABP1 CXADR CXCR4 DGKB DPF3 DSCAM DUSP6 EDIL3 EFNA3 EFNA5 EGFR EML6 ETV1 FXYD6 GFRA2 GPD1 GRM8 HCRTR2 IGSF21 KCNMB2 KCTD16 LHX6 LMO4 LRRN1 LSAMP MAP6 MB21D2 MDGA2 MEST MTUS2 NFIB NKX2-1 NOVA1 NPPA NPTX2 NRCAM NSG2 OLFM2 OPRD1 PCDH8 PCSK5 PDE1A PDE1C PDE7B PEG3 PLXDC2 PROX1 RAB3IP RASD1 RBFOX3 RBMS3 RFX4 RGS17 RIPOR2 SLC35F3 SMOC1 SORCS2 SPINT2 SPOCK1 ST18 STARD13 STXBP6 SV2B TACR1 TCF7L1 TPM1 TSPAN13 VIPR2 ZMAT4

Column: 41593_2025_1987_MOESM21_ESM.xlsx-Fig2ab-MGE_Cortical_gene
Genes (97): ABLIM1 ADCY1 ADCY8 ADGRL2 AGBL4 ALCAM ARHGAP20 ASTN2 C8orf34 CABLES1 CACNA1A CACNB2 CDH13 CDH9 CHRM2 CHRM3 CLMP CNTN3 CSMD1 DLGAP2 DPP10 GABBR2 GABRG3 GALNTL6 GAS7 GPC6 GRIK1 GRIN3A GRM1 GRM5 KCNAB1 KCNC2 KCNIP4 KIAA1217 KIF26B KLHL29 KLHL5 LIMCH1 LRRC4C MARCHF11 MCTP1 MGAT4C MICAL2 MME MTUS2 MYO5B NCALD NETO1 NTRK2 OSBPL10 OSBPL3 PAWR PCDH15 PCLO PIEZO2 PLCH1 PLPPR1 PPP2R2B PRKG1 PTCHD4 PTPRG PTPRM RAPGEF5 RASGRF2 RBFOX1 RGS6 RSPO2 RYR2 SAMD5 SASH1 SCN1A SGCZ SHISA6 SLC24A3 SLC35F3 SLC4A10 SLC9A9 SLIT2 SPARCL1 SPOCK3 ST6GALNAC5 STXBP6 SYN2 TENM2 TMEM132B TMEM178A TMTC1 TRHDE TRPC6 TRPM3 TSHZ3 UNC13C UNC5C UTRN VSNL1 XKR4 ZNF385B

Column: 41593_2025_1987_MOESM21_ESM.xlsx-Fig2ab-CGE_Pallial_gene
Genes (85): ABCC1 ACVR1 ADARB2 AFDN AKT3 ANKS1B AOPEP ARHGAP28 ATP2B4 BTBD9 CAMK4 CHD7 CHST11 CLASP1 CNR1 CNTN5 COBL CRIM1 CSMD3 DOCK10 DPF3 ELMO1 EPHA5 ERC2 EYS FAR2 FBXL7 GLI2 GMDS GRID2 GRK3 HIVEP1 HRH2 IGSF11 KCNH7 KCNH8 KCNJ3 KCNT2 KITLG L3MBTL4 LRIG1 LRRC1 LTBP1 LUZP2 MAGI3 NAV3 NFIA NFIX NHS NR3C2 NXN OPHN1 PAPSS2 PCDH9 PDZRN3 PELI2 PGBD5 PHACTR1 PID1 PIP5K1B PRKCA PROX1 ROR1 RXRA SEL1L3 SEMA5B SH3RF3 SHISA9 SIPA1L1 SLAIN1 SLC22A23 SLIT1 SMOC1 SORCS3 SOX5 SPOCK1 ST8SIA5 STK39 THRB TNFRSF19 TNR TPTEP2-CSNK1E TSPAN18 ZBTB16 ZEB1

Column: 41593_2025_1987_MOESM21_ESM.xlsx-Fig2ab-CGE_LGE_gene
Genes (55): ANOS1 ARHGEF28 ASB3 B3GAT2 BMERB1 C10orf90 CACNA2D1 CCDC144A CDH12 CEP83 COL25A1 COLGALT2 DCC DGKB DIPK1A DOCK5 ENO4 FAM149A FOXP2 FRY GALNT10 GRM3 IL7 KLHDC8A KLHL2 LINC02798 MEIS2 METAP1D MRTFA MTCL3 NDST4 NLK NRP2 PARD3B PAX3 PBX3 PCDH9 PLXNC1 PRICKLE2 PWWP3A RABGEF1 RFTN1 RGS8 RGS9 SAMD3 SEPTIN11 SEPTIN2 SEPTIN7 SHOC1 SHTN1 SLC1A2 SPHKAP TMEFF1 TMTC2 ZNF385D

Column: 41593_2025_1987_MOESM21_ESM.xlsx-Fig2ab-LGE_D1_MSN_gene
Genes (91): ABRACL AFDN APLP1 ARC ARF5 ARMH4 ATP1A3 ATP5PF BEX1 BEX3 CALM2 CHMP2A CHN2 CMPK2 CNN2 COL9A3 COMMD3 COX7A2 CXCL12 DDAH2 DDIT4 EIF4A2 ETFB FOXP1 GABARAPL2 GALP GPC2 GUCY1A1 H2BC21 H3-3B ID4 INAFM1 JPT1 KCNA5 KMT5B LHFPL6 LRATD1 LY6H MARCKSL1 MEIS2 MYL12B NDUFA1 NDUFA13 NNAT NPY1R NRGN NSD3 NSG1 OCIAD2 PAFAH1B3 PAK5 PCSK1N PET100 PHLDA1 PLEKHH2 PLP1 PRDX5 RAB3A RBP1 RPRM RTN1 SARAF SELENOH SERTAD4 SF3B6 SHTN1 SIX3 SKP1 SOCS2 SP9 SRM SRP14 STMN1 SVBP SYT5 TCEAL2 TLCD3B TLE4 TLE5 TMEM35A TRIB2 TSPAN13 TTC9B TUBA1A TUBA1C TUBB2A UBC VAMP2 ZFHX4 ZNF428 ZNF503

Column: 41593_2025_1987_MOESM21_ESM.xlsx-Fig2ab-CGE_Cortical_gene
Genes (93): ADARB2 ADRA1A ADRA1B ANKRD30BL ANKRD55 ANO4 ARFGEF3 ARHGAP20 ASIC2 ASIC4 CACNA1D CALN1 CCDC85A CCK CDH10 CHRM3 CHST15 CIT CNR1 CNTN4 CNTN5 CRH CRIM1 CSGALNACT1 CSMD1 CXCL14 DAB1 DOCK10 DSCAM FRMPD4 FSTL5 GABRA1 GABRB2 GALNT13 GALNT17 GALNTL6 GRID2 GRIK2 GRIN2A GRM7 GRM8 HS3ST5 HS6ST3 IGF1 INPP4B KAZN KCNJ3 KCNMA1 KCNQ5 KCNT2 LIMCH1 LINGO2 LRFN2 LRP1B LRRC4C MCC MYRIP NEBL NELL1 NPAS3 NR3C2 NRG3 OLFM3 OPCML PARM1 PCDH7 PCSK2 PDE3A PDE4B PDE7B PLD5 PLPP4 PPM1H PRKCB PRR16 PTPRE RELN RYR3 SAMD12 SHC3 SHISA6 SHISA9 SLC35F3 SORCS1 SORCS3 SYNPR THSD7A THSD7B TNS3 VWC2 VWC2L ZMAT4 ZNF804A
